Paper: PMC8520209 (part 3 of 3)
Source: Rummagene, which extracts columns of genes from supplementary tables. Genes are given as human symbols even where the study used another organism, and not in the table's order.

Column: 12864_2021_8013_MOESM6_ESM.xlsx-Sheet1-Gene
Caption: Additional file 6: Table S6. IEI Candidate Genes with Average in Myeloid Cells > 1 TPM Filter
Genes (1516): ABCA7, ABI1, ABLIM1, ACER3, ACP1, ACP3, ACSL5, ACTA1, ACTA2, ACTN1, ACTR2, ACVR1, ACVR1B, ADAM15, ADAM19, ADAR, ADCY7, ADD3, ADORA2B, ADRB2, AEBP2, AEN, AFF1, AHI1, AHNAK, AHSA1, AIFM1, AIM2, AKAP12, AKAP13, AKAP8, AKT1, AKT2, ALCAM, ALDH1A2, ALOX5, ALOX5AP, ALPL, AMBRA1, AMPD3, ANGPT1, ANKRD11, ANKRD28, ANKRD44, ANKS1B, ANO6, ANP32A, ANXA1, ANXA2, ANXA4, AP3S2, APAF1, APBB1, APC, APEX1, APH1A, APOBEC3D, APOBEC3F, APOL6, APP, ARAF, ARB2A, AREG, ARFGAP1, ARHGAP1, ARHGAP10, ARHGAP12, ARHGAP15, ARHGAP24, ARHGAP25, ARHGAP26, ARHGDIB, ARHGEF10L, ARHGEF2, ARHGEF3, ARHGEF6, ARHGEF7, ARID1A, ARID1B, ARID3A, ARID5B, ARIH2, ARRB1, ARRB2, ARRDC4, ARSG, ASAP1, ASCC3, ASH2L, ATF1, ATF2, ATF3, ATF4, ATG4C, ATG7, ATL1, ATP13A1, ATP6V0A1, ATP8B4, AURKA, AXIN1, B3GAT3, BACH1, BAD, BAG1, BAK1, BANP, BARD1, BAX, BBC3, BCAP31, BCAS3, BCAT1, BCL11A, BCL2A1, BCL2L1, BCL2L11, BCL3, BCL6, BCOR, BECN1, BHLHE40, BID, BIK, BIN1, BIRC2, BIRC3, BLVRA, BMAL1, BMI1, BNIP3, BNIP3L, BORA, BRAF, BRD8, BST1, BST2, BTBD1, BTG1, BTG2, BTG3, BTN2A1, BTN2A2, BTN3A1, BTN3A2, BTRC, C4BPA, C5AR1, CAB39, CALM1, CALM2, CALR, CAMK2D, CAMK2G, CANX, CAPN1, CAPN2, CASP1, CASP2, CASP3, CASP4, CASP5, CASP6, CASP7, CASP8AP2, CASP9, CAST, CAT, CAV1, CBL, CBLB, CCAR2, CCDC12, CCDC88C, CCDC91, CCL2, CCL4, CCL5, CCM2, CCNA1, CCNB1, CCND2, CCND3, CCNG1, CCNG2, CCNH, CCNK, CCNY, CCR1, CCR2, CCR3, CCR5, CCR7, CCRL2, CD14, CD180, CD2, CD244, CD247, CD274, CD28, CD33, CD36, CD4, CD44, CD47, CD48, CD58, CD68, CD69, CD74, CD82, CD83, CD86, CD93, CDC14A, CDC14B, CDC25B, CDC34, CDC37, CDC42, CDC42EP3, CDC42SE2, CDC50A, CDH13, CDH23, CDK11B, CDK12, CDK14, CDK16, CDK19, CDK2, CDK4, CDK5, CDK5RAP2, CDK6, CDK7, CDK9, CDKAL1, CDKN1A, CDKN1B, CDKN1C, CDKN2A, CDKN2C, CDYL, CEBPA, CEBPB, CEBPD, CELF1, CEMIP2, CEP85L, CFL1, CFLAR, CHD2, CHD9, CHEK2, CHI3L1, CHKA, CHN2, CHST15, CHUK, CISH, CKS1B, CLC, CLEC16A, CLIC2, CMKLR1, CMTM7, CMTR1, COP1, COPS5, COPS6, CPEB4, CPQ, CRADD, CREB1, CREB5, CREBBP, CREM, CRK, CRKL, CSF1, CSF1R, CSGALNACT1, CSK, CSNK1A1, CSNK1D, CSNK1E, CSNK2A1, CSNK2A2, CSNK2B, CSRP1, CTBP1, CTCF, CTNNA1, CTNNB1, CTNND1, CTSB, CTSD, CTSG, CTSH, CTSL, CUEDC1, CUL1, CUX1, CXCL1, CXCL10, CXCL8, CYLD, CYRIB, CYTH1, CYTH4, DAAM1, DAB2, DAP3, DAPK1, DAPK2, DAPK3, DAPP1, DAXX, DBI, DBNL, DCN, DCP1B, DDB1, DDB2, DDIT4, DDX50, DDX60L, DENND1A, DENND3, DERA, DGKG, DHRS3, DHX58, DIABLO, DIAPH1, DIPK2B, DIS3L2, DMAP1, DMXL2, DNAJA3, DNAJB12, DNAJC5, DNM1L, DNM2, DNMT1, DOCK10, DOCK5, DOK1, DPM1, DPYD, DPYSL2, DRC8, DSE, DTNB, DTNBP1, DTWD1, DTX3L, DUSP1, DUSP10, DUSP11, DUSP22, DUSP3, DUSP5, DUSP6, DUSP7, DVL2, DYM, DYRK1A, DYRK2, E2F3, E2F4, EARS2, EBI3, ECE1, ECSIT, EDEM2, EEF1A1, EGR1, EHD1, EI24, EIF2A, EIF2AK1, EIF2AK2, EIF2AK4, EIF2S1, EIF3H, EIF4B, EIF4E, EIF4EBP1, EIF4G2, ELAVL1, ELF1, ELF4, ELK1, ELL, ELMO1, ELP1, ELP3, EMC2, EML2, ENC1, ENOX2, ENPP2, ENTPD1, EP300, EPAS1, EPB41L2, EPB41L3, EPOR, EPS15, EPS8, EPSTI1, ERAP1, ERBIN, ERCC1, ERCC5, ERCC6, ERGIC1, ERN1, ESYT2, ETS1, ETS2, ETV3, ETV6, ETV7, EVL, EXOC4, EXOC6, EZH2, EZR, F5, F8, FAF1, FAM111A, FAM78A, FANCG, FAS, FBP1, FBXO11, FBXO5, FBXW11, FBXW7, FCER1A, FCER1G, FCER2, FCGR1A, FCGR2A, FCGRT, FCHSD2, FDPS, FDXR, FEN1, FER, FES, FGFR2, FGGY, FGR, FHIT, FHL2, FKBP1A, FKBP5, FKBP8, FLI1, FLNA, FLNB, FLT3, FMR1, FNBP1, FNDC3B, FNIP2, FNTA, FOCAD, FOS, FOSL2, FOXJ3, FOXN3, FOXO3, FOXP1, FPR2, FRMD3, FRMD4B, FRS2, FRY, FRYL, FTO, FURIN, FUS, FYB1, FYN, G3BP1, GAB1, GAB2, GABPA, GADD45A, GADD45B, GALNT10, GALNT2, GAPDH, GAS7, GATA1, GATAD2A, GBP1, GFAP, GFI1B, GIT1, GLIPR2, GLRX, GLS, GM2A, GMDS, GNA11, GNA13, GNA14, GNA15, GNAI1, GNAI2, GNAI3, GNAQ, GNAS, GNB2, GNB5, GNG2, GOLPH3, GORASP1, GPATCH2, GPCPD1, GPD2, GPR107, GPR132, GPR141, GPR146, GPX1, GRAMD1A, GRAP2, GRB10, GRB2, GRK2, GRK5, GRK6, GRN, GSAP, GSE1, GSK3B, GSN, GSTK1, GSTP1, GTF2H1, GTF2I, GZMB, H2AC17, H2AC20, H2AX, HBP1, HCFC1, HCK, HDAC1, HDAC2, HDAC3, HDAC4, HDAC6, HDAC7, HDAC9, HERC1, HGF, HIF1A, HIPK2, HIPK3, HIVEP1, HK1, HK2, HLA-A, HLA-B, HLA-DMA, HLA-DMB, HLA-DOA, HLA-DPA1, HLA-DPB1, HLA-DQA1, HLA-DQB1, HLA-DRA, HLA-DRB1, HLA-DRB4, HLA-DRB5, HLA-E, HLA-F, HLX, HM13, HMGA1, HMGB1, HMGB2, HMGN1, HMOX1, HNRNPK, HNRNPM, HNRNPR, HNRNPU, HNRNPUL1, HOXA9, HPCAL1, HS1BP3, HSF1, HSP90AA1, HSP90AB1, HSP90B1, HSPA1A, HSPB1, HSPD1, HTRA2, ICAM1, ICAM4, ID2, IDO1, IER5, IFI16, IFI27, IFI35, IFI6, IFIT1, IFIT3, IFITM1, IFITM3, IGF1R, IGF2R, IKBKE, IL13RA1, IL15, IL15RA, IL16, IL18, IL1B, IL1RAP, IL27, IL3RA, IL4, IL4R, ILK, IMMP2L, ING1, INPP4A, INPP5D, INSR, INTS7, IPCEF1, IQGAP1, IQGAP2, IQSEC1, IRF1, IRF2, IRF5, ISG20, ITGA4, ITGA5, ITGA6, ITGAL, ITGAM, ITGAV, ITGAX, ITGB1, ITGB7, ITGB8, ITPR1, ITPR2, ITSN1, JADE2, JAK2, JMJD1C, JUN, JUNB, JUND, KAT5, KAT6A, KAT8, KCNJ15, KDM1A, KDM2B, KDM4C, KDM5A, KDM6B, KEAP1, KHDRBS1, KHSRP, KIF2A, KIT, KLF11, KLF2, KLF4, KLF5, KLF6, KLF7, KLHL6, KLRC1, KLRD1, KMT5A, KPNA2, KPNB1, KRAS, KSR1, KTN1, KYNU, LAP3, LAPTM5, LASP1, LATS1, LCP2, LDLR, LGALS3, LHFPL2, LIMD1, LIMK1, LIMK2, LIMS1, LIPA, LITAF, LMNA, LPP, LRP1, LRRFIP1, LRRK2, LTB, LTBR, LTF, LY96, LYL1, LYN, MACF1, MACROD2, MAD1L1, MAF, MAF1, MAFG, MAML3, MAP1LC3A, MAP2K1, MAP2K2, MAP2K3, MAP2K4, MAP2K5, MAP2K6, MAP3K1, MAP3K11, MAP3K2, MAP3K20, MAP3K3, MAP3K4, MAP3K5, MAP3K7, MAP3K8, MAP4, MAP4K1, MAP4K2, MAP4K4, MAP4K5, MAPK1, MAPK10, MAPK13, MAPK14, MAPK3, MAPK7, MAPK9, MAPKAP1, MAPKAPK2, MAPKAPK3, MAPKAPK5, MARCHF1, MARCKS, MARK2, MARK3, MAST4, MAT2A, MAVS, MAX, MBNL1, MBP, MCL1, MCM3, MCM7, MCPH1, MCTP1, MDM2, MDM4, MED14, MED15, MED16, MED28, MED4, MEF2C, MEF2D, MERTK, METTL8, METTL9, MGAT1, MGLL, MGMT, MGRN1, MICAL2, MITF, MKNK1, MKNK2, MKRN1, MLH1, MMP9, MOB1A, MOV10, MPG, MPRIP, MPZL1, MR1, MRE11, MRPL27, MRPS27, MRTFA, MS4A2, MSH2, MTHFR, MTSS1, MVP, MX1, MYB, MYC, MYCBP2, MYH9, MYLK, MYO9B, MYOF, N4BP1, NAA35, NABP1, NAIP, NBN, NCBP1, NCK1, NCK2, NCOA1, NCOA2, NCOA3, NCOA7, NCOR2, NDRG1, NDRG2, NDST1, NEDD9, NEK6, NEK7, NEK9, NF2, NFAM1, NFATC1, NFATC3, NFIA, NFIC, NFKBIZ, NFYA, NFYB, NFYC, NHERF1, NIBAN1, NIN, NINJ1, NKIRAS1, NKX3-1, NLK, NLRC5, NME1, NME7, NMI, NOD1, NOLC1, NOTCH2, NPM1, NQO2, NR1D1, NR1H2, NR3C1, NR4A1, NR4A2, NRAS, NRG1, NSD1, NSMAF, NTRK1, NUAK2, NUCLEOLIN, NUMB, NUP153, NUP210, OAS2, OAS3, OASL, OGG1, OGT, OPTN, OSBPL3, OSBPL8, OSBPL9, OSM, OTUB1, OXSR1, P2RY6, PA2G4, PACSIN2, PAG1, PAK1, PAK2, PALLD, PANK2, PARK7, PARP1, PARP10, PARP14, PARP9, PCBP2, PCBP4, PCK2, PCNA, PDE4B, PDE4D, PDE7A, PDGFA, PDIA3, PDK1, PDK2, PDLIM5, PDPK1, PEA15, PEBP1, PECAM1, PELI1, PER2, PERP, PFKFB3, PFN1, PGK1, PGPEP1, PGS1, PHACTR1, PHACTR2, PHACTR4, PHB1, PIAS1, PIAS3, PIAS4, PIEZO1, PIK3AP1, PIK3C3, PIK3CA, PIK3CB, PIK3CG, PIK3R4, PIK3R5, PIM1, PIM2, PIM3, PIN1, PINK1, PIP4K2A, PKIG, PKM, PKN1, PKN2, PLA2G4A, PLAC8, PLAGL1, PLAUR, PLB1, PLCB2, PLD1, PLD2, PLEKHA2, PLEKHG3, PLEKHO1, PLK3, PLSCR1, PLSCR3, PLXNB2, PLXNC1, PMAIP1, PML, PMP22, PNKP, PNPLA8, POLA2, POLD4, PON2, POU2F1, POU2F2, PPARA, PPFIBP2, PPIA, PPM1A, PPM1B, PPM1D, PPM1G, PPM1M, PPP1CA, PPP1CB, PPP1CC, PPP1R12A, PPP1R14A, PPP1R15A, PPP1R2, PPP1R9B, PPP2CA, PPP2CB, PPP2R1A, PPP2R2A, PPP2R5A, PPP2R5C, PPP2R5D, PPP3CA, PPP3CC, PPP4C, PPP5C, PPP6C, PRDM1, PRDX1, PREX1, PRKAA1, PRKAB1, PRKACA, PRKAG2, PRKAR1A, PRKAR1B, PRKAR2A, PRKCB, PRKCH, PRKCZ, PRKD2, PRKRA, PRMT5, PRP4K, PRPF40A, PRR5, PSD4, PSEN1, PSEN2, PSMB9, PSMD1, PSTPIP2, PTAFR, PTGS2, PTK2, PTK2B, PTMA, PTP4A1, PTP4A2, PTPA, PTPN1, PTPN11, PTPN12, PTPN18, PTPN2, PTPN22, PTPN6, PTPN7, PTPRA, PTPRE, PTPRJ, PTTG1, PTTG1IP, PWP2, PXN, PYCARD, QTMAN, RAB31, RAB3GAP2, RABGGTA, RAC1, RACGAP1, RACK1, RAD1, RAD17, RAD18, RAD50, RAD51B, RAD9A, RAF1, RALBP1, RALGAPA2, RAN, RANGAP1, RAP1A, RAP1B, RAP1GAP2, RAPGEF1, RAPGEF2, RARA, RASA3, RASGEF1B, RASGRP3, RASSF1, RASSF2, RASSF4, RASSF5, RB1, RB1CC1, RBBP8, RBM19, RBM47, RBMS1, RBPJ, RBX1, RCAN1, RCC2, RCHY1, RCN1, RDX, RECQL5, RERE, RFTN1, RFX3, RGS19, RHBDD2, RHBDF2, RHEB, RHEBL1, RHOA, RHOF, RHOG, RICTOR, RIGI, RIN1, RIN3, RIPK2, RIPK3, RIPOR2, RNF11, RNF144B, RNF213, RNF216, RNF8, RNLS, ROCK1, RPA1, RPA2, RPL10, RPL13, RPL39L, RPS19, RPS24, RPS27A, RPS27L, RPS3, RPS6, RPS6KA1, RPS6KA2, RPS6KA3, RPS6KA4, RPS6KA5, RPS6KB1, RPS6KB2, RRAS, RREB1, RRM1, RRM2B, RSAD2, RSF1, RTN4, RUNX1, RUNX2, RUNX3, RUVBL1, RXRA, RXYLT1, RYK, S100A10, S100A11, S100A2, S100A4, S100A6, S100A9, S100B, SAMSN1, SCAF11, SCAPER, SCARB1, SDC2, SEC14L1, SELP, SELPLG, SEMA3C, SEMA4B, SEMA4D, SEPTIN9, SERPINB1, SERTAD1, SERTAD2, SESN1, SESN2, SFSWAP, SGK1, SGK3, SGMS1, SH2B1, SH2B3, SH3BP1, SH3BP5, SH3RF1, SH3TC1, SHC1, SIAH1, SIGLEC10, SIL1, SIPA1L1, SIRPA, SIRT2, SIRT6, SIVA1, SKAP1, SKP2, SLA, SLC12A4, SLC25A37, SLC37A1, SLC6A6, SLC8A1, SLCO3A1, SLPI, SMAD1, SMAD2, SMAD7, SMARCA4, SMC1A, SMC3, SMCO4, SMG1, SMPD3, SMYD3, SNAP47, SNCA, SND1, SNRK, SNRNP27, SNX8, SOCS1, SOCS2, SOCS3, SOCS4, SOD2, SORBS3, SP1, SP140L, SP2, SP3, SPAG9, SPATS2L, SPECC1L, SPI1, SPIB, SPIDR, SPP1, SQOR, SQSTM1, SRGN, SRPK1, SSBP2, SSH1, ST3GAL1, ST3GAL2, ST6GAL1, STAG1, STAM, STAM2, STAT4, STAT5A, STAT6, STK10, STK11, STK17A, STK24, STK3, STK38, STK40, STOML2, STRADB, STXBP5, SUB1, SUGT1, SULF2, SUMO1, SUSD1, SVIL, SYK, SYNE1, SYNE2, TAB1, TAB2, TACC1, TAF1B, TAFA2, TAGLN, TAOK3, TAX1BP1, TBC1D1, TBC1D14, TBC1D31, TBC1D5, TBCA, TBL1XR1, TBP, TBXAS1, TCEAL1, TCF12, TCF4, TCF7, TCF7L2, TDP1, TEC, TENT4A, TERF1, TERF2, TFDP1, TFEB, TGFA, TGFBI, TGIF1, THADA, THAP12, THBS1, TIAM1, TIAM2, TICAM2, TIMP1, TIPE1, TKT, TLE1, TLE4, TLK1, TLN1, TLR1, TLR10, TLR2, TLR4, TLR5, TLR6, TLR7, TLR8, TMX3, TNF, TNFAIP8, TNFRSF10A, TNFRSF10B, TNFRSF10C, TNFRSF10D, TNFRSF1B, TNFRSF8, TNFSF10, TNFSF13B, TNFSF8, TNIK, TNIP1, TNIP2, TNK2, TNRC6B, TNS3, TOLLIP, TOP1, TOX2, TP53BP2, TP53I3, TP53INP1, TP53RK, TPCN1, TRADD, TRAF2, TRAF4, TRAF5, TRAF6, TRAPPC9, TRIAP1, TRIB3, TRIM21, TRIM25, TRIM28, TRIM56, TRPM6, TRPS1, TSC1, TSC2, TSC22D3, TSPAN14, TSPAN3, TTC1, TTC7B, TUBA1C, TUBB, TXK, TXN, TXNIP, TXNRD1, TYROBP, UBA52, UBB, UBC, UBE2F, UBE2H, UBE2I, UBE2L3, UBE2N, UBR1, UIMC1, ULK2, UPP1, UQCC1, USF1, USF2, USP1, USP10, USP34, USP4, USP7, USP9X, UTP14A, UTRN, UVRAG, VAC14, VASP, VAV1, VCAN, VCL, VCP, VDR, VGLL4, VHL, VIM, VMP1, VOPP1, VPS33B, VPS53, VPS8, VRK1, VRK2, VWA5A, WARS1, WASF2, WASL, WNK1, XAF1, XPA, XPC, XPO1, XRCC5, XRCC6, XXYLT1, YBX3, YES1, YWHAB, YWHAE, YWHAG, YWHAH, YWHAQ, YWHAZ, YY1, ZBTB16, ZBTB20, ZBTB7B, ZC3HAV1, ZEB2, ZFP36, ZFP36L1, ZMIZ1, ZMYND8, ZNF107, ZNF12, ZNF124, ZNF140, ZNF148, ZNF155, ZNF169, ZNF181, ZNF184, ZNF200, ZNF222, ZNF226, ZNF227, ZNF230, ZNF235, ZNF25, ZNF254, ZNF263, ZNF267, ZNF268, ZNF302, ZNF331, ZNF333, ZNF337, ZNF33B, ZNF343, ZNF354A, ZNF398, ZNF41, ZNF417, ZNF419, ZNF510, ZNF529, ZNF550, ZNF567, ZNF585A, ZNF589, ZNF596, ZNF599, ZNF613, ZNF655, ZNF669, ZNF689, ZNF713, ZNF721, ZNF746, ZNF764, ZNF778, ZNF786, ZNF79, ZNF81, ZNF84, ZNF879

Column: 12864_2021_8013_MOESM8_ESM.xlsx-Sheet1-Gene
Caption: horizontal axes overlaid a previous version in Fig. 3 and that the Additional files 1-**8**  Additional file 8: Table S8. IEI Candidate Genes with Average in T Cells > 1 TPM Filter
Genes (1400): AAK1, ABCA7, ABCB1, ABCC4, ABI1, ABLIM1, ACP1, ACSL5, ACTA1, ACTA2, ACTN1, ACTR2, ACVR1, ADAM15, ADAM19, ADAR, ADCY7, ADD3, ADRB2, AEBP2, AEN, AFF1, AGFG2, AHI1, AHNAK, AHSA1, AIFM1, AIFM2, AIM2, AKAP13, AKAP8, AKT1, AKT2, ALCAM, ALOX5AP, AMBRA1, AMPD3, ANK3, ANKRD11, ANKRD44, ANKS1B, ANO6, ANP32A, ANXA1, ANXA2, ANXA4, AP3S2, APAF1, APBB1, APC, APEX1, APH1A, APOBEC3D, APOBEC3F, APOL6, ARAF, ARB2A, ARFGAP1, ARHGAP1, ARHGAP10, ARHGAP12, ARHGAP15, ARHGAP25, ARHGAP26, ARHGAP5, ARHGDIB, ARHGEF2, ARHGEF3, ARHGEF6, ARHGEF7, ARID1A, ARID1B, ARID5B, ARIH2, ARRB1, ARRB2, ARSG, ASCC3, ASH2L, ATF1, ATF2, ATF4, ATG4C, ATG7, ATL1, ATP13A1, ATP6V0A1, ATR, AURKA, AURKB, AXIN1, B3GAT3, BACE1, BACH1, BAD, BAG1, BAG3, BAK1, BANP, BARD1, BAX, BCAP31, BCAS3, BCL2, BCL2A1, BCL2L1, BCL2L11, BCL6, BCOR, BCR, BECN1, BHLHE40, BID, BIK, BIN1, BIRC2, BIRC3, BIRC5, BLK, BLVRA, BMAL1, BMI1, BNIP3, BNIP3L, BORA, BRAF, BRD8, BST1, BST2, BTBD1, BTG1, BTG2, BTG3, BTN2A1, BTN2A2, BTN3A1, BTN3A2, BTRC, CAB39, CALM1, CALM2, CALR, CAMK2D, CAMK2G, CAMK4, CANX, CAPN1, CAPN2, CASP1, CASP2, CASP3, CASP4, CASP6, CASP7, CASP8AP2, CASP9, CAST, CAT, CBLB, CCAR2, CCDC12, CCDC57, CCDC6, CCDC88C, CCDC91, CCL3, CCL4, CCL5, CCM2, CCNB1, CCND2, CCND3, CCNE2, CCNG1, CCNG2, CCNH, CCNK, CCNY, CCR1, CCR2, CCR3, CCR4, CCR5, CCR7, CCRL2, CD14, CD2, CD226, CD244, CD247, CD28, CD36, CD4, CD44, CD47, CD48, CD5, CD58, CD68, CD69, CD74, CD82, CD83, CDC14A, CDC14B, CDC20, CDC25B, CDC34, CDC37, CDC42, CDC42EP3, CDC42SE2, CDC50A, CDC7, CDK11B, CDK12, CDK16, CDK2, CDK4, CDK5, CDK5RAP2, CDK6, CDK7, CDK9, CDKAL1, CDKN1B, CDKN2A, CDKN2C, CDKN3, CDYL, CELF1, CEMIP2, CEP128, CEP85L, CFL1, CFLAR, CHD2, CHD9, CHEK1, CHEK2, CHN1, CHN2, CHUK, CISH, CKS1B, CLC, CLEC16A, CMKLR1, CMTM7, CMTR1, COP1, COPS5, COPS6, CPQ, CRADD, CREB1, CREBBP, CREM, CRK, CRKL, CSGALNACT1, CSK, CSNK1A1, CSNK1D, CSNK1E, CSNK2A1, CSNK2A2, CSNK2B, CSRP1, CTBP1, CTCF, CTNNA1, CTNNB1, CTSB, CTSD, CTSG, CTSH, CTSL, CUL1, CUX1, CXCR5, CYLD, CYRIB, CYTH1, CYTH4, DAAM1, DAP3, DAPK2, DAPK3, DAPP1, DAXX, DBI, DBNL, DCP1B, DDB1, DDB2, DDIT4, DDX50, DDX60L, DERA, DHRS3, DHX58, DIABLO, DIAPH1, DIPK2B, DIS3L2, DMAP1, DNAJA3, DNAJB12, DNAJC5, DNM1L, DNM2, DNMT1, DOCK10, DOK1, DPM1, DPP4, DPYD, DPYSL2, DTNA, DTNB, DTNBP1, DTWD1, DTX3L, DUSP1, DUSP10, DUSP11, DUSP16, DUSP22, DUSP3, DUSP5, DUSP6, DUSP7, DVL2, DYM, DYRK1A, DYRK2, E2F3, E2F4, EARS2, ECE1, ECSIT, EDEM2, EEF1A1, EHD1, EI24, EIF2A, EIF2AK1, EIF2AK2, EIF2AK4, EIF2S1, EIF3H, EIF4B, EIF4E, EIF4EBP1, EIF4G2, ELAVL1, ELF1, ELF4, ELK1, ELL, ELMO1, ELP1, ELP3, EMC2, EML2, ENOX2, ENTPD1, EP300, EP400, EPB41L2, EPHA1, EPHA4, EPOR, EPS15, EPSTI1, ERAP1, ERBB2, ERBIN, ERC1, ERCC1, ERCC5, ERCC6, ERGIC1, ERN1, ESYT2, ETS1, ETS2, ETV3, ETV6, ETV7, EVL, EXOC4, EXOC6, EZH2, EZR, F2R, F5, F8, FAF1, FAM111A, FAM13A, FAM171A1, FAM78A, FANCG, FAS, FASLG, FBP1, FBXO11, FBXO5, FBXW11, FBXW7, FCER1A, FCER1G, FCGRT, FCHSD2, FDPS, FDXR, FEN1, FER, FGFR1, FGGY, FGR, FHIT, FHL2, FKBP1A, FKBP5, FKBP8, FLI1, FLNA, FLNB, FMR1, FNBP1, FNDC3B, FNTA, FOCAD, FOSL2, FOXJ3, FOXK1, FOXN3, FOXO1, FOXO3, FOXP1, FRMD4B, FRS2, FRYL, FTO, FUS, FYB1, FYN, G3BP1, GABPA, GADD45A, GADD45B, GALNT10, GALNT2, GAPDH, GAS7, GATA3, GATAD2A, GBP1, GIT1, GLIPR2, GLRX, GLS, GM2A, GMDS, GNA13, GNA15, GNAI2, GNAI3, GNAQ, GNAS, GNB2, GNB5, GNG2, GOLPH3, GORASP1, GPATCH2, GPCPD1, GPR132, GPR141, GPR146, GPX1, GRAMD1A, GRAP2, GRB2, GRK2, GRK5, GRK6, GRN, GSAP, GSK3B, GSN, GSTK1, GSTP1, GTF2H1, GTF2I, GZMB, H2AC17, H2AC20, H2AX, H2BC3, HABP4, HBP1, HCFC1, HCK, HDAC1, HDAC2, HDAC3, HDAC4, HDAC6, HDAC9, HERC1, HIF1A, HIPK3, HIVEP1, HIVEP2, HK1, HLA-A, HLA-B, HLA-DPA1, HLA-DPB1, HLA-DQA1, HLA-DQB1, HLA-DRA, HLA-DRB1, HLA-DRB4, HLA-DRB5, HLA-E, HLA-F, HM13, HMGA1, HMGB1, HMGB2, HMGN1, HNRNPK, HNRNPM, HNRNPR, HNRNPU, HNRNPUL1, HOOK2, HPCAL1, HS1BP3, HSF1, HSP90AA1, HSP90AB1, HSP90B1, HSPA1A, HSPB1, HSPD1, HTRA2, ICAM1, ICAM4, ID2, ID3, IFI16, IFI35, IFI6, IFIT1, IFIT3, IFITM1, IFITM3, IFNG, IGF2R, IGFBP3, IKBKE, IL15, IL15RA, IL16, IL1RAP, IL23A, IL4R, ILK, IMMP2L, ING1, INPP4A, INPP4B, INPP5D, INTS7, IPCEF1, IQGAP1, IQGAP2, IQSEC1, IRAK2, IRF1, IRF2, IRF5, ISG20, ITGA4, ITGA5, ITGA6, ITGAL, ITGAM, ITGAX, ITGB1, ITGB7, ITPR1, ITPR2, JADE2, JAK2, JAM3, JMJD1C, JUNB, JUND, KAT2B, KAT5, KAT6A, KAT6B, KAT8, KDM1A, KDM2A, KDM2B, KDM4C, KDM5A, KEAP1, KHDRBS1, KHSRP, KIF2A, KLF11, KLF2, KLF6, KLF7, KLHL6, KLRC1, KLRD1, KLRK1, KMT5A, KPNA2, KPNB1, KRAS, KTN1, LAP3, LAPTM5, LASP1, LATS1, LCP2, LDLR, LEF1, LGALS3, LIMK2, LIMS1, LIPA, LITAF, LMNA, LPP, LRRFIP1, LTB, LTK, LY96, LYN, MACF1, MAD1L1, MAF, MAF1, MAP1LC3A, MAP2K1, MAP2K2, MAP2K3, MAP2K4, MAP2K5, MAP2K6, MAP3K1, MAP3K11, MAP3K2, MAP3K3, MAP3K4, MAP3K5, MAP3K7, MAP3K8, MAP4, MAP4K1, MAP4K2, MAP4K4, MAP4K5, MAPK1, MAPK13, MAPK14, MAPK3, MAPK7, MAPK8, MAPK9, MAPKAP1, MAPKAPK2, MAPKAPK3, MAPKAPK5, MARK2, MARK3, MAST4, MAT2A, MATK, MAVS, MAX, MBNL1, MBP, MCL1, MCM3, MCM7, MCPH1, MDM2, MDM4, MED14, MED15, MED16, MED28, MED4, MEN1, METTL8, METTL9, MGAT1, MGMT, MGRN1, MICAL2, MKNK1, MKNK2, MKRN1, MLH1, MLLT3, MOB1A, MOV10, MPG, MPRIP, MPZL1, MR1, MRE11, MRPL27, MRPS27, MRTFA, MS4A1, MSC, MSH2, MTHFR, MTOR, MTSS1, MVP, MX1, MYC, MYCBP2, MYH9, MYO9B, MZF1, N4BP1, NAA35, NABP1, NBN, NCBP1, NCK1, NCK2, NCOA1, NCOA2, NCOA3, NCOA7, NDRG1, NDRG2, NEDD9, NEK6, NEK7, NEK9, NF1, NF2, NFATC1, NFATC2, NFATC3, NFIA, NFIC, NFKBIZ, NFYA, NFYB, NFYC, NHERF1, NIBAN1, NIN, NINJ1, NKIRAS1, NLRC5, NME1, NME7, NMI, NOD1, NOLC1, NOS3, NPM1, NQO1, NQO2, NR1D1, NR1H2, NR2C2, NR2F6, NR3C1, NRAS, NSD1, NSMAF, NUAK2, NUCLEOLIN, NUMB, NUP153, NUP210, OAS2, OAS3, OASL, OGG1, OGT, OPTN, OSBPL3, OSBPL8, OSBPL9, OSM, OTUB1, OXSR1, PA2G4, PACSIN2, PAG1, PAK1, PAK2, PALLD, PANK2, PARD6A, PARK7, PARP1, PARP10, PARP14, PARP9, PCBP2, PCBP4, PCK2, PCNA, PDE4B, PDE4D, PDE7A, PDGFA, PDGFB, PDIA3, PDK1, PDK2, PDLIM5, PDPK1, PEA15, PEBP1, PECAM1, PELI1, PER2, PERP, PFKFB3, PFN1, PGK1, PGPEP1, PGS1, PHACTR2, PHACTR4, PHB1, PHLDB2, PIAS1, PIAS3, PIAS4, PIEZO1, PIK3AP1, PIK3C3, PIK3CA, PIK3CB, PIK3CG, PIK3R4, PIK3R5, PIM1, PIM2, PIM3, PIN1, PIP4K2A, PKIA, PKIG, PKM, PKN1, PKN2, PLAC8, PLAGL1, PLAUR, PLCB2, PLCG1, PLD2, PLEKHA2, PLEKHG3, PLEKHO1, PLK3, PLSCR1, PLSCR3, PLXNC1, PMAIP1, PML, PNKP, PNPLA8, POLA2, POLD4, PON2, POU2F1, POU2F2, PPFIBP2, PPIA, PPM1A, PPM1B, PPM1D, PPM1G, PPM1M, PPP1CA, PPP1CB, PPP1CC, PPP1R12A, PPP1R15A, PPP1R2, PPP2CA, PPP2CB, PPP2R1A, PPP2R2A, PPP2R2B, PPP2R5A, PPP2R5C, PPP2R5D, PPP3CA, PPP3CC, PPP4C, PPP5C, PPP6C, PRDM1, PRDX1, PREX1, PRKAA1, PRKAB1, PRKAG2, PRKAR1A, PRKAR1B, PRKAR2A, PRKCB, PRKCH, PRKCI, PRKCQ, PRKD2, PRKN, PRKRA, PRMT5, PRP4K, PRPF40A, PRR5, PSD4, PSEN1, PSEN2, PSMB9, PSMD1, PSTPIP2, PTK2B, PTMA, PTP4A1, PTP4A2, PTPA, PTPN1, PTPN11, PTPN12, PTPN18, PTPN2, PTPN22, PTPN6, PTPN7, PTPRA, PTPRE, PTPRJ, PTPRM, PTTG1, PTTG1IP, PWP2, PXN, PYCARD, QTMAN, RAB3GAP2, RABGGTA, RAC1, RACGAP1, RACK1, RAD1, RAD17, RAD18, RAD50, RAD51B, RAD9A, RAF1, RALBP1, RALGDS, RAN, RANGAP1, RAP1A, RAP1B, RAP1GAP2, RAP2A, RAPGEF1, RARA, RARG, RASA1, RASA3, RASGEF1B, RASSF1, RASSF2, RASSF4, RASSF5, RB1, RB1CC1, RBBP8, RBL1, RBM19, RBMS1, RBPJ, RBX1, RCC2, RCHY1, RCN1, RDX, RECQL5, RERE, RFTN1, RFX3, RGCC, RGS16, RGS19, RHBDD2, RHBDF2, RHEB, RHEBL1, RHOA, RHOF, RHOG, RICTOR, RIGI, RIN3, RIPK2, RIPK3, RIPOR2, RNF11, RNF213, RNF216, RNF8, RNLS, ROCK1, RORA, RPA1, RPA2, RPGRIP1L, RPL10, RPL13, RPL39L, RPS19, RPS24, RPS27A, RPS27L, RPS3, RPS6, RPS6KA1, RPS6KA3, RPS6KA5, RPS6KB1, RPS6KB2, RRAS2, RREB1, RRM1, RRM2B, RSAD2, RSF1, RTN4, RUNX1, RUNX2, RUNX3, RUVBL1, RXYLT1, RYK, S100A10, S100A11, S100A2, S100A4, S100A6, S100A9, S100B, SAMSN1, SCAF11, SCAPER, SCMH1, SDC4, SEC14L1, SELP, SELPLG, SEMA4D, SEPTIN9, SERPINB1, SERTAD1, SERTAD2, SESN1, SESN2, SFSWAP, SGK1, SGK3, SGMS1, SH2B1, SH2D2A, SH3BP5, SH3TC1, SHC1, SIAH1, SIL1, SIPA1L1, SIRT1, SIRT2, SIRT6, SIVA1, SKAP1, SKP2, SLA, SLC25A37, SLC2A1, SLC37A1, SLC6A6, SLCO3A1, SLX4IP, SMAD2, SMAD3, SMAD4, SMARCA4, SMC1A, SMC3, SMCO4, SMG1, SMG6, SMURF2, SMYD3, SNAP47, SND1, SNRK, SNRNP27, SNX8, SOCS1, SOCS2, SOCS3, SOCS4, SOD2, SORBS3, SOS1, SP1, SP140L, SP2, SP3, SPAG9, SPATS2L, SPECC1L, SPIDR, SPRY1, SPTBN1, SQOR, SQSTM1, SRGN, SRPK1, SSBP2, SSBP3, ST3GAL1, ST3GAL2, ST6GAL1, ST7, STAG1, STAM, STAM2, STAT4, STAT5A, STAT6, STK10, STK17A, STK24, STK38, STK40, STOML2, STRADB, SUB1, SUGT1, SUMO1, SUSD1, SYNE1, SYNE2, TAB1, TAB2, TACC1, TAF1, TAF1B, TAOK3, TAX1BP1, TBC1D1, TBC1D14, TBC1D31, TBC1D4, TBC1D5, TBCA, TBL1XR1, TBP, TBX21, TBXAS1, TCEAL1, TCF12, TCF7, TDP1, TENT4A, TERF1, TERF2, TFDP1, TFEB, TGFA, TGFBR3, TGIF1, THADA, THAP12, TIAM1, TIMP1, TIPE1, TKT, TLE4, TLK1, TLN1, TLR1, TMEM204, TMX3, TNF, TNFAIP8, TNFRSF10A, TNFRSF10B, TNFRSF10D, TNFRSF1B, TNFRSF25, TNFSF10, TNFSF13B, TNFSF8, TNIK, TNIP1, TNIP2, TNIP3, TNRC6B, TOLLIP, TOP1, TP53BP1, TP53BP2, TP53INP1, TP53RK, TPCN1, TPD52, TPRG1, TRADD, TRAF1, TRAF2, TRAF4, TRAF5, TRAF6, TRAPPC9, TRIAP1, TRIB3, TRIM21, TRIM25, TRIM28, TRIM56, TRIM69, TSC1, TSC2, TSC22D3, TSHR, TSPAN14, TSPAN3, TTC1, TUBA1C, TUBB, TUBGCP5, TXK, TXN, TXNIP, TXNRD1, TYMS, TYROBP, UBA52, UBB, UBC, UBE2F, UBE2H, UBE2I, UBE2L3, UBE2N, UBR1, UIMC1, UPP1, UQCC1, USF1, USF2, USP1, USP10, USP34, USP4, USP7, USP9X, UTP14A, UTRN, UVRAG, VAC14, VASP, VAV1, VAV3, VCL, VCP, VEGFB, VGLL4, VHL, VIM, VMP1, VOPP1, VPS33B, VPS53, VPS8, VRK1, VRK2, VWA5A, WARS1, WASF2, WASL, WEE1, WNK1, WNT1, WRN, XAF1, XPA, XPC, XPO1, XRCC5, XRCC6, XXYLT1, YES1, YWHAB, YWHAE, YWHAH, YWHAQ, YWHAZ, YY1, ZBTB16, ZBTB20, ZC3HAV1, ZEB2, ZFP1, ZFP30, ZFP36, ZFP36L1, ZMAT3, ZMYND8, ZNF107, ZNF12, ZNF124, ZNF140, ZNF148, ZNF155, ZNF169, ZNF181, ZNF184, ZNF19, ZNF200, ZNF222, ZNF226, ZNF227, ZNF23, ZNF230, ZNF235, ZNF25, ZNF254, ZNF263, ZNF267, ZNF268, ZNF302, ZNF331, ZNF333, ZNF337, ZNF33B, ZNF343, ZNF354A, ZNF365, ZNF398, ZNF41, ZNF417, ZNF419, ZNF425, ZNF510, ZNF529, ZNF550, ZNF567, ZNF585A, ZNF589, ZNF596, ZNF599, ZNF613, ZNF655, ZNF669, ZNF670, ZNF680, ZNF689, ZNF721, ZNF764, ZNF778, ZNF786, ZNF79, ZNF84, ZNF879
